Paper: PMC9724253 (part 3 of 3)
Gene lists read by software from the paper's tables and supplementary files (Rummagene). Names were converted to human gene symbols, whatever the organism studied; row order is not kept.

Column: 12920_2022_1407_MOESM1_ESM.pdf-159-LRP8
Caption: The analysis of the GSE2233**1**  Additional file 1: Supplementary results of gene differential analysis and functional enrichment analysis for asthenozoospermia
Genes (35): LRRC27, LRRC37A, LRRC43, LRRC49, LRRC52, LRRC61, LRRC70, LRRC8A, LRRC8C, LRRCC1, LRRFIP2, LRRIQ4, LRRK1, LRTM2, LRTOMT, LSAMP, LSM4, LSP1, LTA4H, LTBP3, LTN1, LUC7L2, LYPD4, LYRM1, LZTFL1, LZTS2, MACF1, MAD2L2, MADD, MAEA, MAFF, MAGED4, MAGI1, MAGI3, MAGOH

Column: 12920_2022_1407_MOESM1_ESM.pdf-160-MAK
Caption: The analysis of the GSE2233**1**  Additional file 1: Supplementary results of gene differential analysis and functional enrichment analysis for asthenozoospermia
Genes (32): KRT3, MALL, MALRD1, MAN2C1, MANEAL, MAOA, MAP1S, MAP2K2, MAP2K4, MAP3K1, MAP3K3, MAP3K7, MAP3K9, MAP4K1, MAP6, MAP7, MAPK10, MAPK3, MAPRE3, MARK3, MAST4, MASTL, MAT2B, MAVS, MAX, MAZ, MB, MBD1, MBD3, MCC, MCCC1, MCM2

Column: 12920_2022_1407_MOESM1_ESM.pdf-161-MCM9
Caption: The analysis of the GSE2233**1**  Additional file 1: Supplementary results of gene differential analysis and functional enrichment analysis for asthenozoospermia
Genes (38): EEF1AKMT2, MCRIP2, MCRS1, ME2, MEAF6, MECOM, MECR, MED24, MED9, MEDAG, MEF2B, MEIOB, MEIOC, MEMO1, METAP2, METRNL, METTL1, METTL13, METTL23, METTL26, METTL6, MEX3D, MFAP3L, MFF, MFN2, MFSD11, MGAT3, MGAT5, MGLL, MIA3, MIB1, MICAL2, MICU1, MIEF2, MIER1, MIER3, MIF4GD, MIGA1

Column: 12920_2022_1407_MOESM1_ESM.pdf-162-MINK1
Caption: The analysis of the GSE2233**1**  Additional file 1: Supplementary results of gene differential analysis and functional enrichment analysis for asthenozoospermia
Genes (35): MICOS10, MITD1, MKI67, MKKS, MKLN1, MKNK1, MKS1, MLKL, MLLT10, MLLT11, MLST8, MMS19, MOB2, MOCS3, MON1A, MON1B, MORC1, MORC2, MORN1, MORN5, MOV10, MPDZ, MPI, MPP2, MPP7, MPZL2, MPZL3, MRAS, MRC1, MRGBP, MRGPRE, MRGPRF, MROH1, MROH8, MRTFA

Column: 12920_2022_1407_MOESM1_ESM.pdf-163-MRPL24
Caption: The analysis of the GSE2233**1**  Additional file 1: Supplementary results of gene differential analysis and functional enrichment analysis for asthenozoospermia
Genes (32): MRPL30, MRPL34, MRPL43, MRPS12, MRPS31, MS4A6E, MSL2, MSTO1, MT1E, MTCH2, MTERF2, MTFR2, MTG1, MTMR2, MTPAP, MTPN, MTR, MTRF1L, MTTP, MTX3, MUC1, MUC17, MUSK, MYBL1, MYEF2, MYH11, MYH14, MYH15, MYH7, MYL6B, MYLK, MYLK3

Column: 12920_2022_1407_MOESM1_ESM.pdf-164-MYO1B
Caption: The analysis of the GSE2233**1**  Additional file 1: Supplementary results of gene differential analysis and functional enrichment analysis for asthenozoospermia
Genes (40): MYO1C, MYO1D, MYO1E, MYO3A, MYO7A, MYO9A, MYOC, MYOM1, MYRF, MYRIP, MZF1, MZT2B, N4BP2, N4BP2L2, NAA60, NADK, NAIP, NANOG, NAP1L1, NAPA, NARF, NARS1, NAT10, NAT9, NAV2, NAXD, NBPF12, NCAPG, NCAPH, NCDN, NCEH1, NCKAP5, NCOA1, NCOA3, NCOR1, NDE1, NDFIP2, NDRG1, NDRG3, NUCLEOLIN

Column: 12920_2022_1407_MOESM1_ESM.pdf-165-NDST1
Caption: The analysis of the GSE2233**1**  Additional file 1: Supplementary results of gene differential analysis and functional enrichment analysis for asthenozoospermia
Genes (39): NDST3, NDUFA13, NDUFS1, NDUFS8, NDUFV3, NECAB3, NECAP2, NECTIN2, NEDD1, NEK1, NEK5, NELFCD, NF1, NF2, NFASC, NFAT5, NFATC1, NFATC2, NFATC3, NFE2L2, NFIB, NFIL3, NFIX, NFKBIB, NFRKB, NFX1, NFYA, NFYC, NGLY1, NIN, NIPA2, NIPBL, NLGN3, NLRP11, NLRP2, NMD3, NME4, NOC2L, NOD1

Column: 12920_2022_1407_MOESM1_ESM.pdf-166-NOL3
Caption: The analysis of the GSE2233**1**  Additional file 1: Supplementary results of gene differential analysis and functional enrichment analysis for asthenozoospermia
Genes (40): NOL4, NOL4L, NOL7, NOL8, NOP2, NOS3, NOVA1, NPAS3, NPC1L1, NPEPL1, NPFFR2, NPRL3, NPSR1, NQO1, NR1D2, NR1H3, NR1I3, NR2C2, NR3C2, NR4A1, NR6A1, NRG2, NRM, NRXN1, NRXN2, NSD1, NSF, NSUN2, NT5C1B, NT5C2, NTAN1, NTM, NTMT1, NTNG1, NUB1, NUCB2, NUDT4, NUDT6, NUFIP2, NUP153

Column: 12920_2022_1407_MOESM1_ESM.pdf-167-NUP155
Caption: The analysis of the GSE2233**1**  Additional file 1: Supplementary results of gene differential analysis and functional enrichment analysis for asthenozoospermia
Genes (41): NUP160, NUP210L, NUP214, NUP35, NUP43, NUP98, NUPR2, NUSAP1, NUTM1, NUTM2A, NWD1, NWD2, NXPE1, OAZ3, OBSCN, ODC1, ODF1, ODF2, ODF2L, OGFOD2, OGFOD3, OLFM1, OLFM2, OPN4, OPRL1, OPRM1, OPTN, OR10S1, OR11G2, OR14J1, OR1L1, OR1N2, OR2A4, OR2H2, OR2J3, OR2V2, OR4C15, OR4C16, OR4K14, OR4K15, OR4N4

Column: 12920_2022_1407_MOESM1_ESM.pdf-168-OR51T1
Caption: The analysis of the GSE2233**1**  Additional file 1: Supplementary results of gene differential analysis and functional enrichment analysis for asthenozoospermia
Genes (39): OR56A4, OR6M1, OR6P1, OR7E24, ORAI2, ORC1, ORM2, OS9, OSBP2, OSBPL10, OSBPL11, OSBPL2, OSBPL9, OSCP1, OTOA, OTUD4, OTUD6B, OVOL2, OXGR1, P2RX5, P2RY2, P2RY6, P3H1, P3H2, P4HA3, P4HTM, PABPC1, PACRG, PAH, PAIP1, PAIP2, PAK4, PAK5, PALM2AKAP2, PANX3, PAOX, PAPOLG, PAPPA2, TENT4B

Column: 12920_2022_1407_MOESM1_ESM.pdf-169-PAQR5
Caption: The analysis of the GSE2233**1**  Additional file 1: Supplementary results of gene differential analysis and functional enrichment analysis for asthenozoospermia
Genes (29): PARD3, PARD3B, PARN, PARP4, PARP6, PASK, PATZ1, PAX2, PAX3, PAX5, PBXIP1, PC, PCBP2, PCBP4, PCDH1, PCDH10, PCDH11Y, PCDH15, PCDH19, PCDH7, PCDHA1, PCDHA9, PCDHB11, PCDHB12, PCDHB13, PCDHB6, PCDHB8, PCF11, PRKN

Column: 12920_2022_1407_MOESM1_ESM.pdf-170-PCGF3
Caption: The analysis of the GSE2233**1**  Additional file 1: Supplementary results of gene differential analysis and functional enrichment analysis for asthenozoospermia
Genes (37): PCK2, PCLO, PCM1, PCNX1, PCYOX1, PCYT2, PDCD6IP, PDE10A, PDE1A, PDE3A, PDE4C, PDE4D, PDE7A, PDE8A, PDE8B, PDK1, PDLIM5, PDP1, PDPK1, PDS5B, PDXK, PDZD9, PDZK1, PEG3, PEPD, PER3, PEX1, PEX11B, PEX26, PFKM, PFN2, PGA3, PGAM5, PGAP2, PGBD2, PGBD4, PGBD5

Column: 12920_2022_1407_MOESM1_ESM.pdf-171-PHC3
Caption: The analysis of the GSE2233**1**  Additional file 1: Supplementary results of gene differential analysis and functional enrichment analysis for asthenozoospermia
Genes (42): PHF10, PHF14, PHF21B, PHF3, PHF7, PHKB, PHLPP2, PHRF1, PHYKPL, PI4KB, PIAS2, PIAS4, PICALM, PIGO, PIGS, PIGT, PIK3C2A, PIK3CG, PIK3R4, PIKFYVE, PILRA, PIP4K2A, PIP4K2C, PIP5K1A, PIP5K1B, PIP5K1C, PITPNB, PITPNM1, PITPNM2, PITRM1, PJA1, PJA2, PKD1, PKLR, PKM, PKP4, PLA2G10, PLA2G2D, PLAT, PLCB4, PLCD1, PLCH1

Column: 12920_2022_1407_MOESM1_ESM.pdf-172-PLCL1
Caption: The analysis of the GSE2233**1**  Additional file 1: Supplementary results of gene differential analysis and functional enrichment analysis for asthenozoospermia
Genes (32): PLD1, PLK1, PLOD3, PMM2, PMS1, PNPLA6, PNPLA8, POC1B, PODXL2, POGZ, POLB, POLD2, POLD3, POLDIP3, POLH, POLL, POLR1B, POLR2B, POLR2H, POLR2J, POLR2K, POLR3E, POLR3H, POT1, POU3F1, POU5F1, PPARA, PPARD, PPARG, PPEF1, PPFIA2, PPFIBP1

Column: 12920_2022_1407_MOESM1_ESM.pdf-173-PPHLN1
Caption: The analysis of the GSE2233**1**  Additional file 1: Supplementary results of gene differential analysis and functional enrichment analysis for asthenozoospermia
Genes (31): PPIL6, PPIP5K1, PPM1B, PPME1, PPP1CC, PPP2R1B, PPP2R2B, PPP2R5C, PPP2R5E, PPP3CC, PPP4C, PPP4R2, PPP4R3B, PPP6C, PPP6R3, PPT2, PPTC7, PRAME, PRC1, PRDM10, PRDM16, PRDM2, PRDM5, PRDM7, PRDX6, PREPL, PRH1, PRKCD, PRKCH, PRKCI, PRKD3

Column: 12920_2022_1407_MOESM1_ESM.pdf-174-PRKDC
Caption: The analysis of the GSE2233**1**  Additional file 1: Supplementary results of gene differential analysis and functional enrichment analysis for asthenozoospermia
Genes (37): PRKG1, PRKRA, PRKRIP1, PROCA1, PROM1, PRP4K, PRR11, PRR18, PRR3, PRR4, PRR5L, PRRC1, PRRC2A, PRRT2, PRRX2, PRSS37, PRSS54, PRTG, PRUNE1, PSAP, PSD2, PSEN1, PSENEN, PSIP1, PSMA4, PSMC3IP, PSMD2, PSMD6, PSMD8, PSME3, PTCH1, PTCHD1, PTER, PTGR2, PTH2R, PTK2, PTK2B

Column: 12920_2022_1407_MOESM1_ESM.pdf-175-PTMA
Caption: The analysis of the GSE2233**1**  Additional file 1: Supplementary results of gene differential analysis and functional enrichment analysis for asthenozoospermia
Genes (32): PTOV1, PTPA, PTPMT1, PTPN1, PTPN20, PTPN4, PTPN6, PTPRA, PTPRB, PTPRJ, PTPRK, PTPRM, PTPRN2, PTTG1IP, PUM1, PUM2, PVR, PXK, PXT1, PXYLP1, PYCR2, QKI, QPCTL, RAB15, RAB1A, RAB21, RAB27A, RAB2A, RAB34, RAB40C, RAB5B, RAB6A

Column: 12920_2022_1407_MOESM1_ESM.pdf-176-RABGGT
Caption: The analysis of the GSE2233**1**  Additional file 1: Supplementary results of gene differential analysis and functional enrichment analysis for asthenozoospermia
Genes (30): RABL2A, RABL2B, RAD17, RAD23B, RAD51D, RAD52, RAD9A, RAG1, RAI14, RALB, RALGPS2, RAN, RANBP17, RANBP2, RANBP3, RANBP6, RANGRF, RAPGEF2, RAPGEF3, RAPGEF6, RASAL2, RASSF8, RB1, RBCK1, RBL2, RBM23, RBM39, RBM6, RBM7, RBPMS

Column: 12920_2022_1407_MOESM1_ESM.pdf-177-RCBTB2
Caption: The analysis of the GSE2233**1**  Additional file 1: Supplementary results of gene differential analysis and functional enrichment analysis for asthenozoospermia
Genes (34): RCOR3, RECQL5, REXO4, RFC2, RFESD, RFWD3, RFX2, RFX3, RFX4, RGL1, RGL4, RGPD2, RGPD3, RGPD4, RGPD5, RGS12, RGS2, RGS22, RGS3, RGS4, RGS6, RGS9BP, RHBDD1, RHBG, RHOC, RICTOR, RIMS2, RIPK2, RLIM, RMDN2, RMI2, RMND5B, RNASE1, RNASE11

Column: 12920_2022_1407_MOESM1_ESM.pdf-178-RNASEK
Caption: The analysis of the GSE2233**1**  Additional file 1: Supplementary results of gene differential analysis and functional enrichment analysis for asthenozoospermia
Genes (42): RNF111, RNF139, RNF14, RNF17, RNF183, RNF187, RNF19B, RNF214, RNF216, RNF38, RNF39, RNF41, RNF6, RNF7, RNFT2, RNH1, RNMT, RNPS1, ROBO1, ROGDI, RPL13, RPL14, RPL15, RPL17, RPL32, RPL37, RPL39, RPL7A, RPL8, RPP38, RPS25, RPS27A, RPS4X, RPS6KA5, RPS6KC1, RPS8, RPTOR, RRP12, RSPH14, RSPRY1, RSRC1, RSU1

Column: 12920_2022_1407_MOESM1_ESM.pdf-179-RTEL1
Caption: The analysis of the GSE2233**1**  Additional file 1: Supplementary results of gene differential analysis and functional enrichment analysis for asthenozoospermia
Genes (38): RTF2, RTN3, RTN4, RTN4RL2, RTTN, RUBCNL, RUFY1, RUFY2, RUNX1, RXFP2, RXRB, RYBP, RYK, RYR2, RYR3, S100PBP, S1PR3, SACS, SAMD11, SAMD4B, SAMD8, SAP130, SAP30BP, SARS2, SAV1, SAXO1, SAYSD1, SCAMP3, SCAMP5, SCMH1, SCN10A, SCN3A, SCN5A, SCNM1, SCP2, SCP2D1, SCX, SDAD1

Column: 12920_2022_1407_MOESM1_ESM.pdf-180-SDCCAG
Caption: The analysis of the GSE2233**1**  Additional file 1: Supplementary results of gene differential analysis and functional enrichment analysis for asthenozoospermia
Genes (34): SEC14L1, SEC23A, SEC24B, SEC61A2, SEH1L, SELENOI, SELPLG, SEMA4A, SEMA4G, SERINC3, SERINC5, SERTAD3, SETBP1, SETD3, SETD9, SETX, SF1, SF3B2, SFTPC, SGIP1, SGK3, SGMS2, SGO2, SGPL1, SGSM1, SH2D4A, SH3BGR, SH3GL2, SH3GLB1, SH3YL1, SHC1, SHF, SHKBP1, SIDT1

Column: 12920_2022_1407_MOESM1_ESM.pdf-181-SIGLEC5
Caption: The analysis of the GSE2233**1**  Additional file 1: Supplementary results of gene differential analysis and functional enrichment analysis for asthenozoospermia
Genes (27): SIL1, SIN3A, SIN3B, SIPA1, SIRPG, SIRT1, SIRT5, SKA1, SKAP2, SKOR2, SKP1, SLA, SLBP, SLC10A6, SLC12A5, SLC12A6, SLC13A5, SLC15A2, SLC16A3, SLC16A4, SLC20A2, SLC22A1, SLC23A3, SLC24A2, SLC24A4, SLC25A1, SLC25A3

Column: 12920_2022_1407_MOESM1_ESM.pdf-182-SLC25A3
Caption: The analysis of the GSE2233**1**  Additional file 1: Supplementary results of gene differential analysis and functional enrichment analysis for asthenozoospermia
Genes (35): SLC25A4, SLC25A5, SLC26A8, SLC2A11, SLC2A8, SLC2A9, SLC30A3, SLC30A6, SLC30A9, SLC34A2, SLC35A3, SLC35A4, SLC35A5, SLC35F3, SLC35G2, SLC35H1, SLC36A1, SLC36A3, SLC37A3, SLC38A1, SLC38A3, SLC39A1, SLC39A3, SLC39A7, SLC43A1, SLC43A3, SLC44A5, SLC45A4, SLC4A3, SLC4A7, SLC4A8, SLC5A1, SLC5A9, SLC6A12, SLC6A20

Column: 12920_2022_1407_MOESM1_ESM.pdf-183-SLC6A8
Caption: The analysis of the GSE2233**1**  Additional file 1: Supplementary results of gene differential analysis and functional enrichment analysis for asthenozoospermia
Genes (33): SLC6A9, SLC7A13, SLC7A6, SLC7A7, SLC7A9, SLC8A1, SLC9A4, SLC9B1, SLCO1A2, SLF2, SLTM, SMAD1, SMAD2, SMAD5, SMAD6, SMC2, SMCHD1, SMG7, SMIM12, SMIM14, SMIM2, SMPD1, SMURF1, SNAP91, SNRK, SNRNP40, SNRPD3, SNTG1, SNTN, SNUPN, SNW1, SNX13, SNX14

Column: 12920_2022_1407_MOESM1_ESM.pdf-184-SNX3
Caption: The analysis of the GSE2233**1**  Additional file 1: Supplementary results of gene differential analysis and functional enrichment analysis for asthenozoospermia
Genes (41): CBY2, MTCL3, SNX30, SNX5, SNX9, SOCS5, SOD2, SON, SORT1, SOX30, SOX5, SOX6, SP1, SP140, SP3, SP7, SPACA3, SPACA9, SPAG16, SPAG9, SPATA12, SPATA13, SPATA22, SPATA33, SPATA6, SPATA6L, SPATA7, SPATC1, SPATC1L, SPATS2, SPATS2L, SPDL1, SPECC1, SPECC1L, SPEF2, SPESP1, SPG11, SPHK2, SPIDR, SPIRE1, SPNS1

Column: 12920_2022_1407_MOESM1_ESM.pdf-185-SPON2
Caption: The analysis of the GSE2233**1**  Additional file 1: Supplementary results of gene differential analysis and functional enrichment analysis for asthenozoospermia
Genes (39): SPPL3, SPRED1, SPTSSB, SQOR, SQSTM1, SRBD1, SREBF1, SRR, SRRM1, SRRT, SRSF10, SRSF11, SS18, SSBP3, SSR3, SSU72, SSUH2, ST3GAL3, STAB1, STAC3, STAG1, STAG3, STAMBP, STARD13, STAT2, STAT4, STAT6, STAU1, STEAP1B, STIL, STIP1, STK32A, STK33, STK38, STK40, STOML2, STRA6, STRBP, STRN4

Column: 12920_2022_1407_MOESM1_ESM.pdf-186-STUM
Caption: The analysis of the GSE2233**1**  Additional file 1: Supplementary results of gene differential analysis and functional enrichment analysis for asthenozoospermia
Genes (43): STX5, STX6, STXBP5, STYX, SUCLG2, SUCO, SULT1A1, SUMF1, SUN1, SUN3, SUPT3H, SUPT5H, SUPV3L1, SURF4, SUSD1, SUZ12, SV2B, SV2C, SVEP1, SYCP2, SYF2, SYNCRIP, SYNE1, SYNE2, SYNPO, SYNRG, SYPL1, SYT11, SYTL3, SZRD1, TAB2, TACR1, TADA2A, TADA3, TAF1, TAF1C, TAGAP, TAGLN2, TANGO2, TAOK2, TAOK3, TAPBP, TARS3

Column: 12920_2022_1407_MOESM1_ESM.pdf-187-tas1r2
Caption: The analysis of the GSE2233**1**  Additional file 1: Supplementary results of gene differential analysis and functional enrichment analysis for asthenozoospermia
Genes (41): ELOB, SPMIP8, TAS2R4, TASP1, TATDN3, TAX1BP1, TBC1D1, TBC1D12, TBC1D13, TBC1D14, TBC1D17, TBC1D21, TBC1D24, TBC1D25, TBC1D2B, TBC1D31, TBC1D4, TBCEL, TBCK, TBX5, TC2N, TCAF2, TCEA2, TCERG1, TCF4, TCF7L2, TCFL5, TCOF1, TCP11, TDRD1, TDRD10, TDRD7, TDRKH, TECPR1, TEF, TEK, TEKT3, TENM2, TENM3, TERF2, TESC

Column: 12920_2022_1407_MOESM1_ESM.pdf-188-TET2
Caption: The analysis of the GSE2233**1**  Additional file 1: Supplementary results of gene differential analysis and functional enrichment analysis for asthenozoospermia
Genes (40): SPMIP9, TEX15, TEX2, TEX264, TEX29, TEX35, TEX36, TEX38, TFAP2A, TFCP2L1, TFDP2, TFG, TFRC, TGFB2, TGFBR3, TGIF1, TGOLN2, THADA, THAP5, THAP6, THG1L, THTPA, THYN1, TICRR, TINF2, TIPARP, TJP1, TJP2, TKT, TKTL1, TLE3, TLR1, TLR3, TLR7, TM2D2, TM9SF1, TMC2, TMC5, TMCC1, TMED10

Column: 12920_2022_1407_MOESM1_ESM.pdf-190-TMEM26
Caption: The analysis of the GSE2233**1**  Additional file 1: Supplementary results of gene differential analysis and functional enrichment analysis for asthenozoospermia
Genes (28): TMEM44, TMEM51, TMEM74, TMEM79, TMEM80, TMEM92, TMPO, TMSB10, TMSB4X, TNFAIP3, TNFSF13, TNFSF14, TNFSF15, TNIK, TNIP1, TNS1, TOB1, TOPORS, TOX4, TP53, TP53BP1, TP53I11, TP53TG3, TPBG, TPD52L3, TPI1, TPK1, TPM3

Column: 12920_2022_1407_MOESM1_ESM.pdf-191-TPP2
Caption: The analysis of the GSE2233**1**  Additional file 1: Supplementary results of gene differential analysis and functional enrichment analysis for asthenozoospermia
Genes (37): RO60, TPPP3, TPRA1, TPST1, TPTE, TPTE2, TRA2A, TRAF3, TRAF5, TRAF7, TRANK1, TRAPPC2, TRIM3, TRIM35, TRIM36, TRIM45, TRIM51, TRIM54, TRIM61, TRIM7, TRIM71, TRIO, TRIT1, TRMT11, TRMT112, TRPC7, TRPM6, TRPM7, TRPV4, TRRAP, TSACC, TSC1, TSC22D1, TSHR, TSN, TSNAX, TSPAN16

Column: 12920_2022_1407_MOESM1_ESM.pdf-192-TSPAN6
Caption: The analysis of the GSE2233**1**  Additional file 1: Supplementary results of gene differential analysis and functional enrichment analysis for asthenozoospermia
Genes (42): TSPAN9, TSPOAP1, TSPYL5, TSSC4, TSSK4, TSTD2, TTC16, TTC17, TTC28, TTC29, TTC4, TTC7A, TTC7B, TTF2, TTI1, TTL, TTLL1, TTLL2, TTLL6, TTN, TTPAL, TTYH2, TUBB2A, TUBB8, TUSC3, TWSG1, TXNL4B, TXNRD1, TXNRD2, TYMS, TYW1B, UBA5, UBA52, UBALD1, UBAP1, UBAP2, UBAP2L, UBB, UBE2D2, UBE2F, UBE2H, UBE2I

Column: 12920_2022_1407_MOESM1_ESM.pdf-193-UBE2J1
Caption: The analysis of the GSE2233**1**  Additional file 1: Supplementary results of gene differential analysis and functional enrichment analysis for asthenozoospermia
Genes (36): UBE2K, UBE2L3, UBE2V1, UBE3B, UBE3C, UBE4A, UBL7, UBR1, UBR3, UBTFL1, UBXN10, UBXN11, UBXN7, UCK2, UCP3, UGGT2, UGP2, UHMK1, ULBP2, ULK1, UMODL1, UNKL, USF1, USP14, USP15, USP16, USP17L1, USP19, USP30, USP39, USP4, USP44, USP46, USP47, USP6NL, USP7

Column: 12920_2022_1407_MOESM1_ESM.pdf-194-UTP14C
Caption: The analysis of the GSE2233**1**  Additional file 1: Supplementary results of gene differential analysis and functional enrichment analysis for asthenozoospermia
Genes (40): CFAP251, NTAQ1, UTRN, VAMP3, VAV2, VCY1B, VDAC2, VEPH1, VPS13A, VPS13B, VPS13C, VPS25, VPS26A, VPS28, VPS39, VPS52, VPS53, VRK2, VTCN1, VWA5A, VWCE, WAC, WAPL, WARS1, WASF2, WDR11, WDR19, WDR20, WDR26, WDR31, WDR33, WDR38, WDR62, WDR7, WDR70, WDR74, WDR93, WFDC5, WHRN, WIPI1

Column: 12920_2022_1407_MOESM1_ESM.pdf-195-WRAP53
Caption: The analysis of the GSE2233**1**  Additional file 1: Supplementary results of gene differential analysis and functional enrichment analysis for asthenozoospermia
Genes (40): WRN, WTIP, WWP1, WWP2, XIAP, XKR4, XPNPEP3, XPO5, XPR1, XRCC2, XRCC6, XRN1, XRN2, XRRA1, YIF1B, YIPF1, YIPF6, YJEFN3, YKT6, YME1L1, YPEL2, YPEL5, YRDC, YWHAQ, YY1AP1, ZAN, ZBP1, ZBTB1, ZBTB2, ZBTB21, ZBTB43, ZBTB44, ZBTB7B, ZBTB8A, ZBTB9, ZC2HC1C, ZC3H10, ZC3H11A, ZC3H14, ZC3H7A

Column: 12920_2022_1407_MOESM1_ESM.pdf-196-ZC3HAV1
Caption: The analysis of the GSE2233**1**  Additional file 1: Supplementary results of gene differential analysis and functional enrichment analysis for asthenozoospermia
Genes (30): SMYD3, TUT4, ZDHHC1, ZDHHC2, ZDHHC3, ZDHHC6, ZEB1, ZFAND4, ZFP30, ZFP42, ZFX, ZG16B, ZGPAT, ZGRF1, ZIK1, ZMYM2, ZMYM6, ZMYND8, ZNF10, ZNF106, ZNF124, ZNF133, ZNF141, ZNF146, ZNF148, ZNF154, ZNF160, ZNF177, ZNF184, ZNF197

Column: 12920_2022_1407_MOESM1_ESM.pdf-197-ZNF20
Caption: The analysis of the GSE2233**1**  Additional file 1: Supplementary results of gene differential analysis and functional enrichment analysis for asthenozoospermia
Genes (41): ZNF200, ZNF207, ZNF213, ZNF219, ZNF222, ZNF226, ZNF23, ZNF232, ZNF236, ZNF248, ZNF250, ZNF251, ZNF257, ZNF274, ZNF280B, ZNF286A, ZNF3, ZNF302, ZNF304, ZNF331, ZNF33B, ZNF346, ZNF362, ZNF382, ZNF383, ZNF384, ZNF385B, ZNF385D, ZNF407, ZNF415, ZNF416, ZNF426, ZNF433, ZNF439, ZNF44, ZNF440, ZNF451, ZNF461, ZNF473, ZNF479, ZNF490

Column: 12920_2022_1407_MOESM1_ESM.pdf-198-ZNF506
Caption: The analysis of the GSE2233**1**  Additional file 1: Supplementary results of gene differential analysis and functional enrichment analysis for asthenozoospermia
Genes (40): POLR1H, ZNF510, ZNF521, ZNF528, ZNF534, ZNF552, ZNF555, ZNF57, ZNF574, ZNF585A, ZNF587B, ZNF600, ZNF607, ZNF608, ZNF615, ZNF638, ZNF653, ZNF655, ZNF678, ZNF705B, ZNF732, ZNF772, ZNF778, ZNF780A, ZNF783, ZNF789, ZNF791, ZNF8, ZNF800, ZNF808, ZNF816, ZNF83, ZNF84, ZNF845, ZNF850, ZNF853, ZNF93, ZPR1, ZSCAN32, ZSWIM8

Column: 12920_2022_1407_MOESM1_ESM.pdf-216-NONO
Caption: The analysis of the GSE2233**1**  Additional file 1: Supplementary results of gene differential analysis and functional enrichment analysis for asthenozoospermia
Genes (43): NOP9, NOXO1, NPIPA1, NPIPA2, NPIPA5, NPIPA7, NPIPA8, NPIPB4, NPIPB5, NPIPB9, NPM1, NPPA, NQO2, NREP, NRG4, NRP2, NRROS, NSMF, NT5C3B, NUDT22, NUGGC, NUMA1, NUMBL, NUP205, NUP62, NUTM2G, NXF1, NXPH1, OAS2, OAZ2, OGDH, OLFML3, OR13H1, OR2L3, OR2T8, OR5J2, OR8B2, OR9Q1, ORC4, OSMR, OTOF, OTOG, OXR1

Column: 12920_2022_1407_MOESM1_ESM.pdf-229-ZNF180
Caption: The analysis of the GSE2233**1**  Additional file 1: Supplementary results of gene differential analysis and functional enrichment analysis for asthenozoospermia
Genes (27): ZNF319, ZNF365, ZNF385A, ZNF385C, ZNF410, ZNF444, ZNF500, ZNF512, ZNF518A, ZNF540, ZNF559, ZNF568, ZNF570, ZNF573, ZNF586, ZNF618, ZNF669, ZNF683, ZNF688, ZNF706, ZNF710, ZNF746, ZNF821, ZNF831, ZNHIT3, ZPBP, ZSWIM4

Column: 12920_2022_1407_MOESM1_ESM.pdf-230-PHGDH
Caption: The analysis of the GSE2233**1**  Additional file 1: Supplementary results of gene differential analysis and functional enrichment analysis for asthenozoospermia
Genes (28): CD276, CDH13, CKAP2L, CLCN6, COL5A3, CTDP1, CUL3, DEXI, FBXL16, GGH, GNA13, HARS2, HLCS, LOXHD1, MATCAP2, MPPE1, MSH4, MYOCD, NEDD4, OR8B2, PLXNB2, POLD1, SLC44A3, SYNM, TIMP1, TOR2A, ZFYVE28, ZNF17

Column: 12920_2022_1407_MOESM1_ESM.pdf-231-node1
Caption: The analysis of the GSE2233**1**  Additional file 1: Supplementary results of gene differential analysis and functional enrichment analysis for asthenozoospermia
Genes (7): ABTB2, ACACA, ADAM10, ADIPOQ, AFAP1, AGTRAP, AKT1

Column: 12920_2022_1407_MOESM1_ESM.pdf-231-node2
Caption: The analysis of the GSE2233**1**  Additional file 1: Supplementary results of gene differential analysis and functional enrichment analysis for asthenozoospermia
Genes (28): ACACA, ADAM10, ADIPOQ, AKT1, C17orf78, CD4, CDH13, CHKA, CLCN6, CTTN, CUL3, CXCL16, HLCS, KIT, MED9, MYOC, NDRG1, NGFR, NOS3, PRDM16, PYGM, RPTOR, SIGMAR1, SP7, SUCLG2, TBC1D4, TIMP1, UCP3

Column: 12920_2022_1407_MOESM1_ESM.pdf-234-CLTCL1
Caption: The analysis of the GSE2233**1**  Additional file 1: Supplementary results of gene differential analysis and functional enrichment analysis for asthenozoospermia
Genes (11): CLTCL1, CMTR2, COL5A3, COMMD9, COPS7A, COPS7B, CTDP1, CTTN, CUL3, CXCL16, DAB2

Column: 12920_2022_1407_MOESM1_ESM.pdf-234-UBE3B
Caption: The analysis of the GSE2233**1**  Additional file 1: Supplementary results of gene differential analysis and functional enrichment analysis for asthenozoospermia
Genes (31): ABTB2, ADAM10, AFAP1, AKT1, ARF1, BTBD9, CD4, CDKAL1, COMMD9, COPS7A, COPS7B, CUL3, DVL1, FBXW8, FZD4, GDAP2, GNA13, GTF2H4, KLHL2, KLHL7, KLHL8, MASTL, MLLT1, MYLK, NEDD4, NSUN2, NT5C2, OLFM2, PAK4, TBC1D4, TRAF7

Column: 12920_2022_1407_MOESM1_ESM.pdf-235-DAB2
Caption: The analysis of the GSE2233**1**  Additional file 1: Supplementary results of gene differential analysis and functional enrichment analysis for asthenozoospermia
Genes (15): DAB2, DDX46, DGCR6L, DGKI, DHX29, DNAJB4, DVL1, EIF3C, ELN, ETFDH, FAM169A, FAXDC2, FBXW8, FCGR2A, FDFT1

Column: 12920_2022_1407_MOESM1_ESM.pdf-235-AKT1
Caption: The analysis of the GSE2233**1**  Additional file 1: Supplementary results of gene differential analysis and functional enrichment analysis for asthenozoospermia
Genes (35): AKT1, CD276, CD4, CLTCL1, CUL3, DAB2, DDX46, DHX29, EIF3C, FAXDC2, FDFT1, FZD4, FZD6, GNL2, GTF2I, ISCU, KIT, KLHL2, MRGBP, MYOC, MYOCD, NEDD4, NOS3, PAK4, PHGDH, PLCB4, RANBP3, RRP12, SIGMAR1, SQOR, SUCLG2, TIMP1, UCP3, YPEL2, ZNF490

Column: 12920_2022_1407_MOESM1_ESM.pdf-236-FSD2
Caption: The analysis of the GSE2233**1**  Additional file 1: Supplementary results of gene differential analysis and functional enrichment analysis for asthenozoospermia
Genes (22): FZD4, FZD6, GDAP2, GGH, GLIPR1, GLO1, GLT8D1, GNA13, GNL2, GPR22, GRHPR, GTF2H4, GTF2I, HARS2, HLCS, HMGN2, HPD, HYDIN, IFT46, IGSF1, IL19, IL4I1

Column: 12920_2022_1407_MOESM1_ESM.pdf-236-ZNF362
Caption: The analysis of the GSE2233**1**  Additional file 1: Supplementary results of gene differential analysis and functional enrichment analysis for asthenozoospermia
Genes (41): ACACA, AKT1, BBS7, BTBD9, CD4, CERCAM, CLTCL1, CMTR2, CTDP1, CTTN, DVL1, EIF3C, ELN, FZD4, FZD6, GLO1, GRHPR, GTF2I, HPD, HYDIN, IL4I1, IMPDH1, LINGO1, LPAR1, MSH4, NCKAP5, NSUN2, ODAD2, PEPD, POLD1, PYGM, RPL39, RRP12, RSPO4, SCAMP3, SLC6A9, SUCLG2, SYF2, TAF1C, USF1, ZNF146

Column: 12920_2022_1407_MOESM1_ESM.pdf-237-IMPDH1
Caption: The analysis of the GSE2233**1**  Additional file 1: Supplementary results of gene differential analysis and functional enrichment analysis for asthenozoospermia
Genes (16): IMPDH1, ISCU, JADE1, KCND3, KCNT2, KIT, KLHL2, KLHL7, KLHL8, LINGO1, LOXHD1, LPAR1, LPCAT3, MASTL, MED9, MLLT1

Column: 12920_2022_1407_MOESM1_ESM.pdf-237-NT5C2
Caption: The analysis of the GSE2233**1**  Additional file 1: Supplementary results of gene differential analysis and functional enrichment analysis for asthenozoospermia
Genes (35): ADIPOQ, AKT1, CD4, CHKA, CHL1, COMMD9, CTDP1, CUL3, EIF3C, ETFDH, FCGR2A, GNA13, GNL2, IGSF1, IMPDH1, KCND3, KCNT2, KIT, KLHL2, KLHL7, KLHL8, MLLT1, MYOC, NGFR, NOS3, PACC1, PCDH15, PLAT, PLCB4, PRRT2, RRP12, SEMA4B, TFAP2A, TMEM51, ZNF146

Column: 12920_2022_1407_MOESM1_ESM.pdf-238-MLLT1
Caption: The analysis of the GSE2233**1**  Additional file 1: Supplementary results of gene differential analysis and functional enrichment analysis for asthenozoospermia
Genes (13): MLLT1, MRGBP, MSH4, MYLK, MYOC, MYOCD, NCKAP5, NDRG1, NEDD4, NGFR, NOS3, NOVA1, NSUN2

Column: 12920_2022_1407_MOESM1_ESM.pdf-238-MRGBP
Caption: The analysis of the GSE2233**1**  Additional file 1: Supplementary results of gene differential analysis and functional enrichment analysis for asthenozoospermia
Genes (33): ABTB2, ADIPOQ, AFAP1, AKT1, ATP1A1, CCDC14, CDKAL1, CHL1, CMTR2, CTDP1, CTTN, CUL3, DVL1, ELN, ETFDH, GLIPR1, GNL2, GTF2I, KIT, LINGO1, MLLT1, MYLK, MYOCD, NOS3, PAK4, PIP5K1C, PLAT, PLCB4, POLD1, RBM4, STARD13, TIMP1, TRAF7

Column: 12920_2022_1407_MOESM1_ESM.pdf-239-NSUN2
Caption: The analysis of the GSE2233**1**  Additional file 1: Supplementary results of gene differential analysis and functional enrichment analysis for asthenozoospermia
Genes (16): NSUN2, NT5C2, NUP153, OLFM2, PAK4, PCDH15, PEPD, PHGDH, PIP5K1C, PLAT, PLCB4, PLEKHM3, PLXNB2, POLD1, PPP3CC, PPP4R2

Column: 12920_2022_1407_MOESM1_ESM.pdf-239-TRMT112
Caption: The analysis of the GSE2233**1**  Additional file 1: Supplementary results of gene differential analysis and functional enrichment analysis for asthenozoospermia
Genes (37): AKT1, ANKHD1, ARL8A, ATP6AP1, CDKAL1, CHKA, COL5A3, CTDP1, CTTN, DGCR6L, DGKI, DVL1, FDFT1, GTF2H4, HARS2, IMPDH1, KIT, LOXHD1, MSH4, MYLK, NEDD4, NGFR, NOS3, NSUN2, NUP153, PEPD, PHGDH, PIP5K1C, PLCB4, PPP3CC, PPP4R2, RANBP3, RNPS1, RRP12, SEMA4B, SLC6A12, TIMP1

Column: 12920_2022_1407_MOESM1_ESM.pdf-242-TRMT112
Caption: The analysis of the GSE2233**1**  Additional file 1: Supplementary results of gene differential analysis and functional enrichment analysis for asthenozoospermia
Genes (11): TTI1, UBE3B, UCP3, USF1, YPEL2, ZDHHC16, ZFYVE28, ZG16B, ZNF146, ZNF362, ZNF490

Column: 12920_2022_1407_MOESM1_ESM.pdf-242-NSUN2
Caption: The analysis of the GSE2233**1**  Additional file 1: Supplementary results of gene differential analysis and functional enrichment analysis for asthenozoospermia
Genes (17): ACACA, ADIPOQ, AKT1, CLTCL1, DGCR6L, ETFDH, FAM169A, FSD2, GPR22, GTF2I, KLHL8, PRDM16, RPTOR, RRP12, S100PBP, SIGMAR1, TMEM234

Column: 12920_2022_1407_MOESM1_ESM.pdf-243-TF
Caption: The analysis of the GSE2233**1**  Additional file 1: Supplementary results of gene differential analysis and functional enrichment analysis for asthenozoospermia
Genes (12): ARNT, COPS2, COPS5, EGR1, GABPA, GATA1, MAX, MYC, NFE2L2, SPI1, TP53, USF1

Column: 12920_2022_1407_MOESM1_ESM.pdf-243-TF_1
Caption: The analysis of the GSE2233**1**  Additional file 1: Supplementary results of gene differential analysis and functional enrichment analysis for asthenozoospermia
Genes (13): CDC5L, ELK1, GABPA, MAX, MEF2A, MYC, PATZ1, PAX2, REL, SP1, SPI1, TBP, YY1

Column: 12920_2022_1407_MOESM1_ESM.pdf-244--
Caption: The analysis of the GSE2233**1**  Additional file 1: Supplementary results of gene differential analysis and functional enrichment analysis for asthenozoospermia
Genes (25): CEBPB, CREB1, CTCF, DAZAP2, E2F1, EGR1, FOS, FOXD3, FOXF2, FOXL1, GATA1, IRF7, LMO2, NFE2, NKX2-2, PAX2, POU2F1, POU2F2, POU3F1, POU3F2, POU3F3, POU5F1, TBP, TFAP2C, TP73

Column: 12920_2022_Article_1407.nxml--Gene
Caption: most valuable module was identified from the PPI network using MCODE, and the top **2**  Top 24 genes based on the Friends analysis and PPI network analysis-COPS7ACUL3NEDD4KLHL7
Genes (5): COPS7A, CUL3, GAPDH, KLHL7, NEDD4

Column: 12920_2022_Article_1407.nxml--Friends_analysis
Caption: most valuable module was identified from the PPI network using MCODE, and the top **2**  Top 24 genes based on the Friends analysis and PPI network analysis-COPS7ACUL3NEDD4KLHL7
Genes (24): COPS7A, COPS7B, CTNNBIP1, CUL3, DAB2, GLO1, HDX, JADE1, KLHL7, MIA3, MLLT1, MRGBP, NEDD4, OLFM2, PRKCH, RBM4, SAP30BP, STRN4, TRAF3, TTI1, ZNF17, ZNF415, ZNF490, ZNF783
